Source: Rummagene, which extracts columns of genes from supplementary tables. Genes are given as human symbols even where the study used another organism, and not in the table's order.

Genes (16): ARID1A ATRX CHD4 DNMT3A EP300 H1-5 H3C2 KDM5C KMT2C NSD1 PBRM1 PHF6 SETD2 SMARCA4 STK31 TET2
Column: 13072_2014_Article_339.nxml--Gene
Caption: As shown in Additional file 2: Figure S**1**  Most frequently mutated or over/under-expressed chromatin factors in cancerPRDM16KAT2BJMJD5TDRD10MECOML3MBTL4ASXL3CECR2ZCWPW2ZGPATACTA1CBX7TDRD9TDRD6CHD5KIAA1045SCML2DPF3

Genes (11): ASF1B CECR2 DPF1 EZH2 H3C10 H3C4 HJURP ORC1 TCF19 TDRD1 UHRF1
Column: 13072_2014_Article_339.nxml--Gene_1

Genes (17): ACTA1 ASXL3 CBX7 CECR2 CHD5 DPF3 KAT2B KDM8 L3MBTL4 MECOM PRDM16 SCML2 TDRD10 TDRD6 TDRD9 ZCWPW2 ZGPAT
Column: 13072_2014_Article_339.nxml--Gene_2

Genes (429): ACTA1 ACTB ACTL6A ACTL6B ACTR5 ACTR6 ACTR8 AIRE AKAP1 APLF ARID1A ARID2 ARID4A ARID4B ASF1A ASF1B ASH1L ASH2L ASXL1 ASXL2 ASXL3 ATAD2 ATAD2B ATAT1 ATRX BAHCC1 BAHD1 BAZ1A BAZ1B BAZ2A BAZ2B BPTF BRD1 BRD10 BRD2 BRD3 BRD4 BRD7 BRD8 BRD9 BRDT BRPF1 BRPF3 BRWD1 BRWD3 CAMKMT CARM1 CBX1 CBX2 CBX3 CBX4 CBX5 CBX6 CBX7 CBX8 CDY1 CDY1B CDY2A CDY2B CDYL CDYL2 CECR2 CHAF1A CHAF1B CHD1 CHD2 CHD3 CHD4 CHD5 CHD6 CHD7 CHD8 CHD9 CHRAC1 CLOCK CREBBP CXXC1 DAXX DEK DIDO1 DMAP1 DNMT1 DNMT3A DNMT3B DNMT3L DOT1L DPF1 DPF2 DPF3 EHMT1 EHMT2 ELP3 EP300 EP400 EPC1 EPC2 EZH1 EZH2 FMR1 FXR1 FXR2 GATAD2A GATAD2B GLYR1 GTF3C4 H1-0 H1-1 H1-10 H1-2 H1-3 H1-4 H1-5 H1-6 H1-7 H1-8 H2AB1 H2AB2 H2AB3 H2AC1 H2AC11 H2AC13 H2AC14 H2AC15 H2AC16 H2AC17 H2AC18 H2AC20 H2AC4 H2AC6 H2AC7 H2AC8 H2AJ H2AX H2AZ1 H2AZ2 H2BC1 H2BC11 H2BC12 H2BC12L H2BC13 H2BC14 H2BC15 H2BC17 H2BC21 H2BC3 H2BC5 H2BC9 H2BW1 H2BW2 H3-3A H3-3B H3-4 H3-5 H3C1 H3C10 H3C11 H3C12 H3C14 H3C2 H3C3 H3C4 H3C6 H3C7 H3C8 H4C1 H4C11 H4C12 H4C13 H4C16 H4C2 H4C3 H4C4 H4C5 H4C6 H4C7 H4C8 H4C9 HAT1 HDAC1 HDAC10 HDAC11 HDAC2 HDAC3 HDAC4 HDAC5 HDAC6 HDAC7 HDAC8 HDAC9 HDGF HDGFL1 HDGFL2 HIRA HJURP IDH1 IDH2 ING1 ING2 ING3 ING4 ING5 INO80 INO80B INO80C INTS12 JADE1 JADE2 JADE3 JARID2 JMJD1C KAT2A KAT2B KAT5 KAT6A KAT6B KAT7 KAT8 KDM1A KDM1B KDM2A KDM2B KDM3A KDM3B KDM4A KDM4B KDM4C KDM4D KDM4E KDM5A KDM5B KDM5C KDM5D KDM6A KDM6B KDM7A KDM8 KMT2A KMT2C KMT2E KMT5A KMT5B KMT5C L3MBTL1 L3MBTL2 L3MBTL3 L3MBTL4 LBR MACROH2A1 MACROH2A2 MBD1 MBD2 MBD3 MBD4 MBD5 MBD6 MBTD1 MEAF6 MECOM MECP2 MLLT10 MLLT6 MORF4L1 MORF4L2 MPHOSPH8 MRGBP MSH6 MSL3 MTA1 MTA2 MTA3 MTF2 NAP1L1 NASP NCOA1 NCOA3 NSD1 NSD2 NSD3 ORC1 PBRM1 PHF1 PHF10 PHF11 PHF12 PHF13 PHF14 PHF19 PHF2 PHF20 PHF20L1 PHF21A PHF21B PHF23 PHF3 PHF6 PHF7 PHF8 PHIP PHRF1 POLE3 PRDM1 PRDM10 PRDM11 PRDM12 PRDM13 PRDM14 PRDM15 PRDM16 PRDM2 PRDM4 PRDM5 PRDM6 PRDM7 PRDM8 PRDM9 PRMT1 PRMT2 PRMT3 PRMT5 PRMT6 PRMT7 PRMT8 PSIP1 PWWP2B PYGO1 PYGO2 RAG2 RAI1 RBBP4 RBBP7 RERE RIOX1 RIOX2 RNF17 RSF1 RUVBL1 RUVBL2 SCMH1 SCML2 SETD1A SETD1B SETD2 SETD3 SETD4 SETD5 SETD6 SETD7 SETD9 SETDB1 SETDB2 SETMAR SFMBT1 SFMBT2 SGF29 SHPRH SIRT1 SIRT2 SIRT3 SIRT4 SIRT5 SIRT6 SIRT7 SMARCA1 SMARCA2 SMARCA4 SMARCA5 SMARCB1 SMARCC1 SMARCC2 SMARCD1 SMARCD2 SMARCD3 SMARCE1 SMN1 SMN2 SMNDC1 SMYD1 SMYD2 SMYD3 SMYD4 SMYD5 SND1 SP100 SP110 SP140 SP140L SRCAP SSRP1 STK31 SUPT16H SUV39H1 SUV39H2 TAF1 TAF1L TAF3 TCF19 TCF20 TDRD1 TDRD10 TDRD12 TDRD3 TDRD5 TDRD6 TDRD7 TDRD9 TDRKH TET1 TET2 TET3 TNRC18 TP53BP1 TRDMT1 TRIM24 TRIM28 TRIM33 TRIM66 TRRAP UBR7 UHRF1 UHRF2 UTY VCPKMT VPS72 YEATS4 ZCWPW1 ZCWPW2 ZGPAT ZMYND11 ZMYND8
Column: 13072_2014_339_MOESM1_ESM.xlsx-t_csv-Unnamed_0
Caption: approach and included these genes in the analysis. Components of ATP-dependent chromatin remodeling complexes [**1**]  Additional file 1: Table S1: Four hundred and forty-one chromatin factors used in this study and their respective association with epigenetic protein families. (XLSX 30 KB)

Paper: PMC4258301
